Paper: PMC9381512
Gene lists read by software from the paper's tables and supplementary files (Rummagene). Names were converted to human gene symbols, whatever the organism studied; row order is not kept.

Column: 41408_2022_716_MOESM1_ESM.docx-0-Target
Caption: showing ~2-log greater potency than DAPT in all tested MM cell lines (Supplementary Fig. **S1A–C**)  Supplement file
Genes (10): CD28 CD4 CD8A HAVCR2 IL10 LAG3 LAMP1 SDC1 SELL TNFRSF17
